Paper: PMC4122466
Source: Rummagene, which extracts columns of genes from supplementary tables. Genes are given as human symbols even where the study used another organism, and not in the table's order.

Column: pone.0104486.s001.docx-0-Gene
Caption: 100% based on 229 genotyping duplications. Information of the 18 SNPs is listed in **Table S1**  Information of genotyped SNPs. Abbreviations: SNP, single nucleotide polymorphism; Chr, chromosome; T2D, type 2 diabetes; EU, European; HB, Han Chinese; BMI, body mass index; WHR, waist-hip ratio; WC, waist circumference. a. Risk allele for obesity is underlined. b. Genotype distributions are shown as the counts of three genotypes (bb, Bb, BB). B, major allele; b, minor allele.(DOCX)  Click here for additional data file
Genes (12): TFAP2B, NEGR1, BDNF, SEC16B, SLC30A10, TMEM18, PRL, PRRC2A, FAIM2, MSRA, GNPDA2, MTCH2
